Paper: PMC5037699
Gene lists read by software from the paper's tables and supplementary files (Rummagene). Names were converted to human gene symbols, whatever the organism studied; row order is not kept.

Column: ijms-17-01420.nxml--Gene
Caption: Power SYBR Green PCR Master Mix (Thermo Fisher Scientific) with an appropriate primer pair (**Table 2**)  Primer pairs used in RT-Q-PCRβ-actiniNOSCOX-2IL-1βCCL2HO-1GCLMNQO1
Genes (5): CCL2, PTGS2, NQO1, HMOX1, GCLM
